Paper: PMC6900561
Gene lists read by software from the paper's tables and supplementary files (Rummagene). Names were converted to human gene symbols, whatever the organism studied; row order is not kept.

Column: main.nxml--Family
Genes (14): UGT8, UGT1A6, UGT2B10, UGT2B7, UGT2B11, UGT1A10, UGT1A7, UGT2B28, UGT1A4, UGT1A9, UGT1A3, UGT2B15, UGT2B17, UGT1A8

Column: main.nxml--Enzyme
Genes (5): SULT1C2, SULT1E1, SULT1A2, SULT1A3, SULT1B1
